Paper: PMC8439091
Gene lists read by software from the paper's tables and supplementary files (Rummagene). Names were converted to human gene symbols, whatever the organism studied; row order is not kept.

Column: 12957_2021_Article_2379.nxml--Gene_markers
Caption: neutrophils, and dendritic cells were positively associated with DPYSL2 after adjusting for purity (Table **3**)  Correlation analysis of DPYSL2 and related genes and immune cells markers in TIMERP valueCD4STAT4TNFTBX21STAT5ASTAT6GATA3CCL13BCL6CCR5STAT3RORCIL17ASTAT5BCCR8FOXP3HAVCR2GZMBCTLA4PDCD1CD8ACD8BIRF5NOS2PTGS2MS4A4ACD163VSIG4CEACAM8ITGAMCCR7CD1CHLA-DPB1HLA-DPA1ITGAXCD68IL10CCL2CD27CD19CD79A
Genes (42): ITGAX, IRF5, CD19, STAT5B, RORC, STAT4, CD79A, CCL13, CD68, GATA3, CCL2, CD8A, CD1C, IL17A, IL10, CTLA4, CD163, PDCD1, HLA-DPB1, GZMB, TNF, HAVCR2, VSIG4, TBX21, PTGS2, STAT3, HLA-DPA1, CD4, CD8B, CD27, BCL6, OCA2, FOXP3, CEACAM8, STAT6, ITGAM, STAT5A, CCR8, CCR5, CCR7, MS4A4A, NOS2
